Gene lists read by software from the paper's tables and supplementary files (Rummagene). Names were converted to human gene symbols, whatever the organism studied; row order is not kept.

Genes (17): ASPM, CDC20, CDC25B, CDCA5, CDCA8, CENPE, CENPF, GTSE1, KIF11, KIF20A, KIF3B, LSM14B, MCM4, MNS1, RAB35, TPX2, ZNF318
Column: mmc11.xlsx-Cell_cycle_related_processes-Table_S10_The_hub_genes_have_been_reported_to_be_associated_with_COVID-19_in_the_literature

Genes (5): RPL35A, RPL39, RPS21, RPS28, RPS29
Column: mmc11.xlsx-Cytoplasmic_translation-Table_S10_The_hub_genes_have_been_reported_to_be_associated_with_COVID-19_in_the_literature

Genes (11): ADCY6, ATP5MJ, BMPR2, CERK, MT-ND4L, NDUFS6, PARK7, PFKFB3, PFKFB4, POFUT4, SELENON
Column: mmc11.xlsx-carbohydrate_derivative_metabol-Table_S10_The_hub_genes_have_been_reported_to_be_associated_with_COVID-19_in_the_literature

Paper: PMC12547299
